Paper: PMC6916245
Gene lists read by software from the paper's tables and supplementary files (Rummagene). Names were converted to human gene symbols, whatever the organism studied; row order is not kept.

Column: 12967_2019_Article_2173.nxml--mRNA; 12967_2019_Article_2173.nxml--Ensemble_ID
Caption: metastasis, and a protective type (SLC16A3), whose HR was < 1 with nonmetastasis (Table **2**)  The information of nine prognostic mRNAs importantly associated with metastasis and overall survival in patients with lung adenocarcinomaENSG00000072571ENSG00000086062ENSG00000141526ENSG00000167772ENSG00000182197ENSG00000063660ENSG00000125826ENSG00000142168ENSG00000188157
Genes (9): HMMR, AGRN, SOD1, SLC16A3, GPC1, EXT1, ANGPTL4, B4GALT1, RBCK1
